Gene lists read by software from the paper's tables and supplementary files (Rummagene). Names were converted to human gene symbols, whatever the organism studied; row order is not kept.

Genes (83): ADIRF ANXA2 AQP1 AREG ASCL2 ATP5MJ B9D1 BAX BTG1 CALHM6 CD63 CDKN1A CEBPD CEP20 CIB1 CKS1B CNIH4 COMMD6 CXCL3 CYB5A EMC8 EXOSC10 FABP1 FDXR FIS1 FLNA FTL GALNT7 GNG4 H1-3 HNRNPAB IFI27 ISG15 ITGA6 KRT14 KRT15 KRT17 KRT19 KRT6A LACTB2 LDHB MDH2 MGST3 MT2A NDUFS8 NPC2 POLR2F PSMA4 PTGER1 PYGL RBM8A REPIN1 RNF10 RPS13 RPS4Y1 RRP7A RSL24D1 S100A2 S100A9 SAT1 SCGB3A1 SELENOS SFTPA1 SFTPA2 SFTPB SFTPC SFXN1 SIGMAR1 SLC5A3 SNRPB2 SPINK5 STAP2 STK31 TIMP1 TMEM205 TMEM208 TRIM2 TSPAN8 TUBA1C TUBB TXNDC17 UQCC2 WBP4
Column: mmc4.xlsx-merged_covid_subsampled_DE_gene-gene
Caption: single cells, comparing positive for viral read identities with false identities (Figure 5B and **Table S3**)  Table S3. Viral reads analysis scRNAseq

Paper: PMC9948283
